Paper: PMC12581675
Source: Rummagene, which extracts columns of genes from supplementary tables. Genes are given as human symbols even where the study used another organism, and not in the table's order.

Column: jciinsight-10-194303-s242.xlsx-Fig_7D-Unnamed_0
Genes (8): HIF1A, SDHA, IL6, PDHA1, TNF, PFKM, LDHA, SDHB
